Paper: PMC6076999
Gene lists read by software from the paper's tables and supplementary files (Rummagene). Names were converted to human gene symbols, whatever the organism studied; row order is not kept.

Column: NIHMS77880-supplement-Supplementary_table_9.xlsx-Data-Human_homologues_for_yeast_genes
Caption: and 47 proteins showed a GO term enrichment for “cytoplasmic translation” (p-Value = 0.016448) 8(**Supplementary table 9**)
Genes (123): ABHD2, ACTB, ACTL8, ADI1, AMFR, APRT, ATP6V0B, ATP7B, CCT8L2, CDC14A, CETN2, CFL1, CPSF1, DCUN1D3, DDOST, DDX46, EARS2, ELAC2, EMC3, ENO4, ETFB, FARSB, FBL, FDPS, GFM1, GFM2, GFPT2, GID4, GLDC, GLUL, GPD1L, GTF2E1, GTPBP3, GUF1, HTATIP2, IDH3B, KDELR3, KTI12, LYRM4, MAN1A1, MCTS1, MND1, MON1B, MTIF2, MYO16, MYO5B, NPEPPS, NSA2, NUP62CL, NUTF2, OSBPL9, OXA1L, PCSK9, PGAP3, PGK1, PKLR, POLR2F, POLR2L, POLR3H, POLR3K, PRMT5, PSMB2, PSMC3, PSMD14, RASGRF2, RPL10, RPL18, RPL18A, RPL19, RPL22, RPL29, RPL3, RPL30, RPL32, RPL35, RPL36AL, RPL37A, RPL39, RPL8, RPS13, RPS14, RPS15, RPS17, RPS24, RPS26, RPS27, RPS27A, RPS3, RPS5, RPS8, RPUSD2, RRP9, RSL24D1, SAR1B, SARS1, SBDS, SCPEP1, SIRT5, SLC25A37, SLC36A1, SLC38A6, SLC3A2, SMARCAD1, SNF8, SNRPD2, SPPL2A, SRF, SRPRB, STK32C, TAP1, TIMM17A, TIMM22, TIMM9, TKFC, TOMM40L, TREH, TSR1, TSTD1, TUFM, TXN, UBE2M, VCP, ZDHHC12
